Paper: PMC6894820
Gene lists read by software from the paper's tables and supplementary files (Rummagene). Names were converted to human gene symbols, whatever the organism studied; row order is not kept.

Column: pone.0226078.s001.xlsx-Table_3-Unnamed_1
Caption: Raw dataset.The dataset of Table 1, Table 3, Fig 1, and Fig 2.(XLSX)  Click here for additional data file
Genes (8): C12orf57 C2 C3 C4A C5 C6 C7 C9
